Paper: PMC9550739
Source: Rummagene, which extracts columns of genes from supplementary tables. Genes are given as human symbols even where the study used another organism, and not in the table's order.

Column: 10142_2022_884_MOESM1_ESM.xlsx-Sheet2-PI3K_pathway-related_genes
Caption: Supplementary file1 (XLSX 12 KB)
Genes (256): AKT1, ANGPT1, ANGPT2, ANGPT4, AREG, ATF2, ATF4, ATF6B, BAD, BCL2, BCL2L1, BCL2L11, BDNF, BRCA1, CASP9, CCND1, CCND2, CCND3, CCNE1, CD19, CDC37, CDK2, CDK4, CDK6, CDKN1A, CDKN1B, CHAD, CHRM1, CHRM2, CHUK, CREB1, CREB3, CREB5, CRTC2, CSF1, CSF1R, CSF3, CSF3R, DDIT4, EGF, EGFR, EIF4B, EIF4E, EIF4EBP1, EPHA2, EPO, EPOR, ERBB2, ERBB3, ERBB4, EREG, F2R, FASLG, FGF1, FGF19, FGF2, FGF21, FGF23, FGFR1, FGFR2, FGFR3, FGFR4, FLT1, FLT3, FLT3LG, FLT4, FN1, FOXO3, G6PC1, GH1, GHR, GNB1, GNB2, GNB3, GNB4, GNB5, GNG10, GNG11, GNG12, GNG13, GNG2, GNG3, GNG4, GNG5, GNG7, GNG8, GNGT1, GNGT2, GRB2, GSK3B, GYS1, HGF, HRAS, HSP90AA1, HSP90AB1, IBSP, IFNAR1, IFNAR2, IFNB1, IGF1, IGF1R, IGF2, IGH, IKBKB, IKBKG, IL2, IL2RA, IL2RB, IL2RG, IL3, IL3RA, IL4, IL4R, IL6, IL6R, IL7, IL7R, INS, INSR, IRS1, ITGA1, ITGA10, ITGA11, ITGA2, ITGA2B, ITGA3, ITGA4, ITGA5, ITGA6, ITGA7, ITGA8, ITGA9, ITGAV, ITGB1, ITGB3, ITGB4, ITGB5, ITGB6, ITGB7, ITGB8, JAK1, JAK2, JAK3, KDR, KIT, KITLG, KRAS, LAMA1, LAMA2, LAMA3, LAMA4, LAMA5, LAMB1, LAMB2, LAMB3, LAMB4, LAMC1, LAMC2, LAMC3, LPAR1, LPAR2, LPAR3, LPAR4, LPAR5, LPAR6, MAGI1, MAP2K1, MAP2K2, MAPK13, MCL1, MDM2, MET, MLST8, MTCP1, MTOR, MYB, MYC, NFKB1, NGF, NGFR, NOS3, NR4A1, NRAS, NTF3, NTF4, NTRK1, NTRK2, OSM, OSMR, PDGFA, PDGFB, PDGFC, PDGFD, PDGFRA, PDGFRB, PDPK1, PGF, PHLPP1, PIK3AP1, PIK3CA, PIK3CB, PIK3CD, PIK3CG, PIK3R1, PIK3R2, PIK3R3, PIK3R5, PIK3R6, PKN1, PKN2, PKN3, PPP2R3A, PRKAA1, PRKCA, PRL, PRLR, PTEN, PTK2, RAC1, RAF1, RBL2, RELA, RELN, RHEB, RPS6, RXRA, SGK1, SGK2, SGK3, SOS1, SPP1, STK11, SYK, TCL1A, TCL1B, TEK, TGFA, THBS1, THEM4, TLR2, TLR4, TP53, TSC1, TSC2, VEGFA, VEGFB, VEGFC, VEGFD, VTN, VWF, YWHAB, YWHAE, YWHAG, YWHAH, YWHAQ, YWHAZ
